Source: Rummagene, which extracts columns of genes from supplementary tables. Genes are given as human symbols even where the study used another organism, and not in the table's order.

Genes (16): CALM1 DAB1 DBN1 DDIT3 DGKZ GPM6A GPM6B HNRNPA2B1 KIF5A LRRC4C MAGI2 NEDD4 PCDH9 PDE1A PLEKHA1 TMSB10
Column: 41467_2022_35233_MOESM6_ESM.xlsx-5b_ex_8months_cluster1-Unnamed_1

Genes (35): ANO3 ATP1A3 CAMK4 CASKIN1 CFL1 CPLX1 DBN1 DDIT3 DNM1 DNM1L GNA14 GPM6A GPM6B HNRNPA2B1 KALRN KCNB1 KCNMA1 LY6E MYO5A NBEA NEDD4 NRGN PAK1 PCDH9 PFN2 PLEKHA1 PPIA PPP1CA PPP3R1 RAB1A RAB6B SEMA3C SNAP25 SNCG VSNL1
Column: 41467_2022_35233_MOESM6_ESM.xlsx-5b_ex_8months_Cluster2-Unnamed_1

Genes (21): CADPS2 CDC42 CELF1 CPLX2 DDIT3 ETV1 FAIM2 GNA14 GPM6A HCN1 JPH4 KIF5A MBNL2 MYO5A PDE1A RASGRP1 SCAMP5 SDHB SNAP25 SNCG TMEM200A
Column: 41467_2022_35233_MOESM6_ESM.xlsx-5b_ex_8months_Cluster3-Unnamed_1

Genes (9): CTPS1 GFAP GNA14 KIF5A NRGN RAB1A SNCG SRRM2 TMSB4X
Column: 41467_2022_35233_MOESM6_ESM.xlsx-5b_ex_13months_Cluster2-Unnamed_1

Genes (14): AGAP2 APLP1 ATP1A3 CPLX2 FBXO2 GABRA1 GFAP GNA14 JPH4 MBP NSF PPP1R9B RASGRP1 TMSB10
Column: 41467_2022_35233_MOESM6_ESM.xlsx-5b_ex_13months_Cluster3-Unnamed_1

Genes (5): CPLX2 DDIT3 GNA14 SNCG VSNL1
Column: 41467_2022_35233_MOESM6_ESM.xlsx-5b_ex2_8months_Cluster3-Unnamed_1

Genes (6): AGAP2 CST3 GABBR2 GFAP MOBP NRGN
Column: 41467_2022_35233_MOESM6_ESM.xlsx-s29_Astro_cluster1-Unnamed_1

Genes (151): ABI1 ACTR2 AGAP2 ALDOC ANKRD12 ANKS1B ANO3 AP2M1 APLP1 ARAP2 ARHGAP39 ASTN2 ATP1B1 BRINP1 BSN C1QL3 CACNA1B CADM3 CALM1 CCK CDC42 CELF1 CFL1 CHN2 CNKSR2 CNR1 CPEB4 CPLX1 CPLX2 CTSB CUL1 CUX2 CYFIP2 DACT2 DBN1 DGKB DGKZ DLG4 DNM1 DNM1L DUSP1 EDIL3 EGR3 EPN1 FBXO2 FSTL4 GABBR2 GABRA1 GABRA2 GAP43 GFAP GNA14 GPM6A GPM6B GPR22 GRIN2B GRM3 HNRNPA3 HPCA HTR2A IGFBP5 INA ITPKA JPH4 KALRN KCNB1 LAMP5 LIN7A LRRC4C LRRTM4 LZTS1 MAP2K1 MAPK3 MBNL2 MBP MOBP MYH10 MYO5A NAPB NPTX1 NRCAM NRGN NRP1 NSF NTRK2 NUMB NWD2 NXPH3 OLFM2 OPCML PAM PCDH9 PCSK1N PDE1A PFN2 PIP5K1C PLCB1 PLEKHB1 PLP1 PPFIA2 PPP1CA PPP1R9A PPP1R9B PPP3CA PPP3R1 PRKAR1A PTK2B PTPRS PUM2 PVALB RAB6B RAPGEF4 RAPH1 RASGRP1 RGS2 RGS6 RGS7 RGS7BP RIMBP2 RORB RPH3A RTN4R S100A10 SDHB SHANK1 SHANK2 SIPA1L1 SLC6A17 SLC8A1 SNAP25 SORT1 SPHKAP SRRM2 ST6GALNAC3 STAU2 STXBP6 SYN2 SYNGAP1 SYT11 TBR1 TIMP2 TMEM200A TMSB10 TMSB4X TPT1 TSHZ2 TSPAN7 TTYH1 UBC YWHAE YWHAQ
Column: 41467_2022_35233_MOESM6_ESM.xlsx-s29_Ex_cluster1-Unnamed_1

Genes (146): ABR ALDOC ANKRD12 ANO3 APLP1 ARC ARHGAP39 ARL8B ATF4 ATP1A2 ATP1A3 ATP2B4 BCAT1 BIN1 BMP3 BRINP1 BRINP3 C1QL3 CACNA1B CACNA1E CADM3 CCK CD83 CNKSR2 CORO6 CPEB4 CPLX1 CPLX2 CST3 CUX2 CXCL14 CYFIP2 DACT2 DBN1 DGKB DGKZ DLG4 DNM1 DNM1L DNM3 DUSP4 EDIL3 EGR1 ETV1 FAIM2 FAM20C FBXO2 FSTL4 GABBR2 GABRA1 GFAP GLRA2 GLUD1 GNA14 GPM6A GRIN1 GRM3 HNRNPA3 HS3ST2 ITM2B ITM2C JPH4 KALRN KCNA2 KCNAB1 KCNQ5 KRT80 LAMP5 LIN7A LRP1B LRRC4C LRRK2 LRRTM4 MAGED1 MBNL2 MBP MOBP NAP1L5 NBEA NDRG2 NDRG4 NEFH NEFL NETO1 NOS1AP NPTX1 NRCAM NRGN NRP1 NSF NXPH3 PAM PCDH15 PCDH9 PCSK1N PDE1A PFKP PLCXD2 PLEKHB1 PLP1 PPFIA2 PPIA PPP1R1B PPP2R1A PRKAR1A PRKCE PTK2 PTPRS PVALB RAB1A RAB6B RAPGEF4 RASGRP1 RGS4 RGS7 RGS7BP RPH3A RPRML RTN4 RTN4R SATB1 SCN1B SERPINE2 SHANK1 SHANK2 SLC6A17 SLC8A1 SLC8A2 SNAP25 SORT1 SPHKAP SPTB SRRM2 STAU2 STXBP6 SYNGAP1 SYT5 TBR1 TMEM200A TMSB10 TOX TSHZ2 TTYH1 UBC VSNL1 YWHAE
Column: 41467_2022_35233_MOESM6_ESM.xlsx-s29_Ex_cluster2-Unnamed_1

Genes (119): ABI1 ADD1 AGAP2 ALDOC ANKS1B ANO3 AP2M1 APLP1 ARC ASTN2 ATP1A3 ATP1B1 ATP2B4 ATP6V0D1 BCAT1 BSN C1QL3 CACNA1B CALM1 CAMK4 CELF1 CFL1 CKB CNKSR2 CNR1 CORO6 CPLX1 CPLX2 CST3 CTSB CXCL14 DACT2 DGKZ DLG4 DUSP4 EDIL3 EGR1 EGR3 EPN1 ETV1 FBXO2 GABBR2 GABRA1 GAP43 GFAP GLUD1 GPM6A GPM6B GPR22 GRIA1 GRIK5 GRIN2B GRM3 HCN1 HS3ST2 HTR2A IGFBP5 INA ITM2C KCNA2 KCNAB1 LAMP5 LZTS1 MAGI2 MAPK3 MAPK8IP1 MDH1 MYO5A NAP1L5 NAV3 NDRG2 NDRG4 NEFH NEFL NETO1 NOS1AP NPTX1 NPTX2 NRGN NUMB OLFM1 OPCML PAK1 PDE1A PIP5K1C PLCB1 PPP1CA PPP1R9A PPP1R9B PPP3R1 PTK2 PVALB RASGRP1 RBFOX1 RGS4 RGS6 RIMBP2 RPRML RTN4 SATB1 SCN1B SCN4B SHANK1 SHANK2 SLC8A2 SNAP25 SPHKAP STMN4 SUMO2 SYT5 TBR1 TMSB10 TMSB4X TOX TRIM9 TSHZ2 TUBB VSNL1 YWHAE
Column: 41467_2022_35233_MOESM6_ESM.xlsx-s29_Ex_cluster3-Unnamed_1

Genes (12): ANKS1B APLP1 ATP1A3 CPLX1 CPLX2 GABRA1 GPM6A INPP5J NEFH NRGN PDE1A PVALB
Column: 41467_2022_35233_MOESM6_ESM.xlsx-s29_Inhi_cluster3-Unnamed_1

Genes (6): ATP1A3 CALM1 MOBP NRGN SNAP25 VSNL1
Column: 41467_2022_35233_MOESM6_ESM.xlsx-s29_Oligo_cluster1-Unnamed_1

Genes (13): ALDOC ATP1A3 CPLX1 CPLX2 DNM1 MOBP NEFL NRGN PCSK1N RAB6B SNAP25 TSPAN7 VSNL1
Column: 41467_2022_35233_MOESM6_ESM.xlsx-s29_Oligo_cluster2-Unnamed_1

Paper: PMC9719477
